Paper: PMC7311773
Source: Rummagene, which extracts columns of genes from supplementary tables. Genes are given as human symbols even where the study used another organism, and not in the table's order.

Column: DataSheet_1.docx-1-Target_gene
Caption: 72°C for 30 s. The primer sequences used in this study are shown in **Supplementary Table S1**  Click here for additional data file
Genes (5): DCT GAPDH MITF TYR TYRP1
